Paper: PMC9995291 (part 4 of 4)
Gene lists read by software from the paper's tables and supplementary files (Rummagene). Names were converted to human gene symbols, whatever the organism studied; row order is not kept.

Column: mmc3.xlsx-persistent_initial-gene_name
Caption: scRNA-seq (Figures 1C and 1D; Table S2) and scATAC-seq data (Figures 1E and 1F; **Table S3**)  Table S3. Differentially accessible regions identified from both comparisons
Genes (2179): ADH7 SH3BP2 LARP1 GRIK2 ATG16L1 DNAJB1 TGM2 TEKT5 ITGA3 ECH1 MRAP2 COL28A1 TRIOBP RHBDF1 ALG3 ZNF423 GRM1 MRNIP MAT1A EFNB1 ZMIZ1 TGFBI CPNE3 MYO5C ROPN1L ACAP2 MGAT1 JAG1 RBFOX3 TK2 GPAT3 SCP2 UBE2V2 TNS1 MIS12 LAMB1 SLC22A6 PRKAB2 RELL1 BCAR3 WLS EFHC1 RXRA PAQR4 PLEKHA6 DST IMMT PTPN11 ANKS1B TM4SF4 KCNH5 EHD1 GGT1 RAB7B ARHGAP29 ARID1B C1orf105 SLC35E1 FA2H NHLRC4 RGL1 BCL2L13 RCAN2 AHCTF1 PNPLA7 MAPKAP1 ANKIB1 ILF2 C4BPA CALN1 HHAT ARF1 CASP8 GNG7 SCUBE3 ERGIC1 OPTN SCRIB CAMTA1 USP34 CPLX3 RALGAPA1 CABCOCO1 ZNF92 EEFSEC TPPP CA14 MAX NCKAP1 XPOT DCUN1D3 SLC39A11 UNC79 CDCP1 CDK19 PLCH2 EFNA1 GPR157 ITPKB RCC1 KCNB1 LSM4 C6orf132 GFUS KCNQ5 PYURF ATP12A RBPMS PPP2R5E LACTB2 EPS15L1 ACAD10 CDH22 ANKFN1 RNF212 PKP4 BSND GFRA3 SLC8A3 FAM76A SLC35F3 RFTN1 NOS1AP H4C2 VAV2 ERMP1 KLHDC7A EPHA2 LTBP1 PTGES ARMC9 ATP1B1 PSMA6 GRIP2 RIN3 FAT3 TRAF3IP2 CYB5A PLXDC1 KLF15 MIGA2 RDH16 TEC ATXN7L1 RAPGEF1 LRRC49 PADI4 PDGFB GLRX2 PCNP CD59 RTP4 ZC3H3 RASSF4 XKR4 AGTPBP1 HS6ST1 BLOC1S5 KCNN3 CCDC6 AKNAD1 PTGS1 BPNT2 FAM20B DSCAML1 CHCHD6 SYNE3 TRIM55 IGSF3 JDP2 MVP NFIX RCSD1 PAX8 ANKH NLGN1 STON2 CDC27 LRFN2 CECR2 ARHGAP18 TPM3 CACNB4 DCP2 PRKCE RAPGEF3 ATP2B4 GPR37L1 ZNF747 PRRC1 TMOD2 USP25 FAM178B GUCA2B NME7 SMIM1 ZSWIM8 LGR6 PISD SMIM13 RASGEF1B A2ML1 DPT ITPR3 UBE2QL1 CLN5 CHKA MTUS2 SLC39A8 PLEKHA5 CYTH1 NDFIP1 CYP3A43 ARHGEF16 LAPTM4B NDST1 UTRN MRPL15 NODAL IGFBP4 ABCC8 AP2B1 MDN1 CIROP SGO2 SLC9A9 ASCL5 SGPP1 RPH3AL ATE1 CDC123 SLC31A2 NAV1 FBXW4 KCNIP3 KCNK3 GRHL1 GPT2 RUNDC1 PIP4K2A EEF1AKMT3 GGA2 RNF144B WIPI2 VTCN1 SDHAF3 B3GNT5 IRAK2 GRK5 ACOX2 SLC7A2 RAI14 RAB35 GTPBP2 ZNF407 PFN1 XCL1 TAC1 TBC1D8 TBC1D22A KLF9 PRKCH YPEL1 FBXL8 PSMB7 TBC1D2B SRCIN1 PLAAT2 MYSM1 SNRPB GCN1 GRHL2 CPXM2 THBS2 CBX4 PHF21A LXN LYST NDUFC2 ATG7 CFDP1 RAB3A CCDC63 TMEM179 SAP18 HES1 PDRG1 INMT PRIM2 HLF OSBPL2 ZFAND3 PRLR LAMC3 SH3BP4 SH3TC2 RAI1 SLC30A1 PLEKHO1 NIPSNAP2 ZNF536 RIPOR3 PRKCD EDN2 KMT2B SPDEF HMX1 ATPSCKMT AHDC1 LHPP MAP3K14 TRAF5 BRD1 TMEM268 ACSL1 CMTM4 GNAI1 UPB1 MFSD6 NPSR1 ARHGEF38 CILK1 TBC1D30 STK39 TPRG1 CTDP1 MBNL2 THRAP3 SPECC1 FADS1 PTPRR IPO9 CDC42BPB SLC7A7 PDE8B HSD17B4 RIIAD1 GNAQ CCNJL VAV3 NEBL MUC4 FOXN3 DAXX TRIM8 DUSP7 TMEM254 RNF216 PIK3CB ATP6V1C1 HK2 ABI3 SLC25A36 BCL2L1 IPMK FASN LAX1 ITGB5 INHBA HUNK PGM2 MYC ARHGAP6 ADAMTS17 RAB4A MEGF6 SRGAP3 NXN XPNPEP1 ANKRA2 RBM33 SFT2D1 AK5 EDARADD GALNT10 DNAJC5 DTNA KBTBD4 TNIK KTN1 UBE2E2 UBE2D2 SH3BP5L TMEM192 TRIM24 TSC22D1 GSE1 PYCR2 VCF2 KCNK5 FGFR2 PBX1 ROBO1 MAPRE1 DDHD1 PSMD11 PJA2 IQCJ-SCHIP1 MCF2L TJP3 ABLIM3 DCTN1 C14orf132 PRKN SPATS2L NOL10 RSPO3 ASIC2 P3H2 FILIP1L ANKMY2 IQCM NINL CAP1 LRRN2 MRPS18A NIPAL1 ROPN1 IGFN1 PRMT7 SELE SORL1 PERP ATP8B1 COLGALT1 ST3GAL1 NEK6 FLVCR2 BMP2 LCLAT1 LRRC20 MTMR12 CLDN14 AK7 STX11 PFKP PKD1 INPP5A FHL2 SLC30A7 SPRR4 MAN1C1 IFNAR1 UNC5B MAMLD1 SLC20A1 GSTA5 IER5 KALRN AKR1C1 DHX37 CLN8 KCNIP1 ST3GAL4 DHX9 CYP4F3 AGO1 HTATIP2 COL13A1 PKHD1 ESYT3 MAPKAPK2 MAPK8IP3 EXOC3L2 SPATA46 CAMK1D KLHL22 ZBTB20 TSPYL1 SMOC2 MRPS10 PNPLA3 L2HGDH FAM194C CORO2A VKORC1L1 ZNF462 RTL10 WWP2 LURAP1L SIPA1L3 AK9 CNOT2 CAPG SOD3 STRIP1 HS3ST5 FHIT CD28 LRCH1 NOS2 LSM6 HBEGF ONECUT2 STIM2 MTA3 C2CD2 MAP4K4 MOGAT1 ELL2 AKR1B15 PPARD TMED10 CACNA1E HMGCR SNN FLNB TMEM219 PITX2 PTGR1 AXIN2 SLC18B1 RASSF7 ECI1 PENK CPSF4L ST6GAL1 EVA1A DIO1 KLHL20 DNAJB12 EPOP MAST2 RGS3 GRIN2A TAF13 LBR LTBR CARS2 METTL22 ARL11 MIDEAS EXOSC2 FMOD TNRC6A FBXL17 PADI1 ECE1 NSUN3 MAPT USP51 QSOX1 LIPA GNB1L WBP1L EEF1G ZFHX3 PLEKHM3 ELN RBM24 NEK7 TMEM265 ELF3 SEZ6 SERPINA1 SKA1 STT3B PPP1R3C IQSEC1 KCNJ6 ACYP2 TNFAIP2 SDE2 CISD2 MICAL2 ARHGAP17 CKAP4 CWC27 LTK SLC43A3 HINT3 NYNRIN PPP4R3A PTP4A3 TMEM51 RYK ATAD3A DMBX1 TRAPPC6B P4HA2 SULT4A1 S100Z UCHL1 PEMT CDH1 SLC38A1 CD46 ZNRF3 ZNF692 CDK9 EPHB4 ARMH1 RAB3GAP2 TPD52 ADGRB2 LHX6 DLG5 CHI3L2 SH3GL1 SLC41A1 TESK2 PHLDB1 DELE1 PPP1R12A SERINC5 SIPA1L2 MRPS27 PLXNA4 APOBEC3B CARM1 ENAH MYOM1 CNOT1 NUDT2 TOP2B EHF MMP7 SLC41A2 FILIP1 RAB3GAP1 SLC22A7 TBX15 MRPL48 OTULINL SMIM14 RLIG1 DHX35 CD160 FLT4 DEPDC1B LPP STOML1 RNFT1 JAK1 PPARG DCDC1 TET3 C11orf52 DAPK1 ORAI2 CDC25A SPOUT1 TRMU RGS20 AVL9 CNST SEMA4D SIPA1L1 LHX2 MERTK DMGDH SLCO4A1 UBTD1 CREBBP IGF1 AFF3 MSMB C4orf46 CHI3L1 C10orf90 ATP1B3 TBCD EFNA2 AOC1 ENOX1 GUCY1B1 COL23A1 VPS13B NECTIN4 HIVEP3 DOLPP1 UBE3C LCOR SPG7 CBFA2T2 SPTB FAM110B PRKAG2 OBSCN CELSR1 RUNX2 CA10 REEP3 NAT8 NECTIN3 PLEKHH3 GFOD1 MAP3K10 DDR2 EXOC3L4 MAPK6 INTS7 IGSF9 LPL PDGFC TENM4 MARK1 MCC SLC12A3 SULT2B1 BEST3 WDTC1 HAUS7 SIK2 DOCK1 EML1 IMPA2 KCNMB2 EFNA3 ZRANB3 FAM171A1 ALDH4A1 SORT1 SAMD13 GPRC5C SLC6A3 FAM167A MKLN1 SEC16B USP2 CYB5D1 EPAS1 CDK14 RUNDC3B MPP7 SLC45A1 ESRRG ARHGAP23 HSP90AA1 DLEU7 NCALD KIF26B ADARB1 PREX1 ABCB9 SS18L1 AGBL4 GRIN3A JMJD1C EP400 PYGB SP3 TRAK1 NDUFAF2 IBA57 KRABD3 CRIM1 PAQR8 KAZN RBM20 LRRFIP2 MPST BACH1 RAD23A TTLL8 ARHGAP22 ANXA6 IRAG2 DERA ARHGEF2 GRB10 ADGRV1 CCDC85C HSPG2 TMPRSS6 ATP6AP2 VPS35 CD2AP TLN2 MED26 ACTB RALY DRC11 RHOU ARL10 ALDH3A1 ZNF592 PLCE1 FRAS1 RIN2 FNBP4 C1GALT1C1 TMBIM6 TEF C5orf63 SLC1A2 RUNX1 TRABD2B ERI3 TET2 ACSF3 NPAS3 PARN TRIM67 JAKMIP3 PDE10A RFC2 PTPN4 SMARCE1 KCNC1 COLGALT2 SPIRE2 MADD SNX29 ASTN2 DNASE2B AGPAT4 FOXO3 ZNRF2 MAP3K5 TXNDC5 CHDH NAV2 CNOT11 STRBP UGT1A7 PPP1R9B PITPNM2 LRRC1 KIAA1217 PRIMA1 ARHGEF28 GRAMD4 POU2AF1 TMEM45A PIP5K1C ANP32A CAPN9 ITPRIP MMP10 DAPK2 TMEM40 TRRAP RNF207 CCHCR1 RUBCN IDH2 RECQL PTPRT ACACB SLC35G4 CETP DYNC1I1 CFAP418 CIT LRRC24 ENTPD2 GAPVD1 URB1 SHH PSEN2 SEPTIN9 CNGA1 CSMD2 VPS53 BRI3 PANX2 MEIS1 KLHDC8A UVSSA PDCD6 MN1 SLC7A8 PCNX2 TUBA8 AFF1 CDR2 GLP1R RAN DRC4 IL4R ZC2HC1C PEX19 NIBAN2 TPBG UPF3A CNTN2 CACNA1C TTC13 PRKD1 SGK2 TIAM1 SLC35D4 TMEM242 PLEKHA7 HTT TMEM178B SRSF6 MOV10L1 DHTKD1 SMG7 LIPH SNX31 SETD2 CIB4 HVCN1 AK8 INPP5J TRIM14 RMI2 TNFSF15 NR2F1 PCGF3 MYOF SLIT1 SDHAF2 PCSK5 ACSS1 CC2D1A UGT2B10 EVX1 MCCC2 FASTKD4 CACNA1G PLCH1 PRICKLE4 FHIP2B DPYSL2 P4HTM YPEL2 FAM161A SDC1 TMEM108 OLFM2 AKR1A1 BIN3 ASPSCR1 TFEB CXCR5 PLA2G4E CDK12 GDAP2 ALDH1L1 SF3B3 DCBLD1 PRKAR2A NBPF1 PAPPA2 TIAM2 NRDE2 IL1R1 ADAP2 PMPCB MT1E CENPF PGAM5 CCDC18 MYADML2 TTC17 SLC7A6OS APC2 SYPL1 ZFAND4 VOPP1 HADHA ZCCHC24 SH2D3C ST8SIA6 MYBPC1 CACNG4 TMEM272 FGL1 PRCC PLEKHG1 F3 FGF18 TAS1R3 NTPCR COL8A1 WASF2 YTHDC1 CAMK2B TBC1D13 SMIM19 CCDC80 VCAN SLC47A1 IVD PECR CCDC148 IL20 NR2F6 ARHGEF17 PNPLA8 BAMBI LGR4 CNKSR3 LRRC45 TBC1D16 PAG1 ZXDC NDRG1 HERPUD1 OLFML2B PLAA ATG13 SARM1 C1orf35 NIBAN1 TMEM120B PTCD2 CTDSPL STEAP4 STX5 AIFM1 DACH2 LDLR PREX2 UBN1 PSAP SLC49A3 DPYD CALML5 DCLK1 FAIM C1orf116 MYO18A IL12RB2 PDLIM5 SURF4 ABCA4 OPCML C20orf203 FAM227A FAM124A PITPNC1 ELF2 SHISA5 NAA40 CCSER2 AKR1C3 WDR41 CDH5 SDCCAG8 EGLN3 HAS2 KIAA0930 PSAT1 SH3PXD2A PDE4D C16orf89 SPTLC1 WSB2 CCM2 TPD52L2 IDE UQCC1 FURIN SYN3 EPB41L5 WFS1 HECW2 UTP25 HIP1 KRTAP10-4 NPY5R SOAT1 NUPR1 KIAA1958 EPPK1 SAMD4A FTH1 RNF185 TMED4 ANAPC1 CRYAB ZDHHC14 PTPRG IDUA CDHR1 PCSK6 MAPK14 PRSS23 KIAA1671 NOL4L SEMA5B PTP4A1 CDKAL1 TH PKIG CCDC59 FRMD1 ARL8B SNX18 LAMP5 C1orf21 MYH9 ZNF710 CD9 CD2BP2 CTTNBP2 ZBBX SLC7A5 WDR59 CUX1 GYG1 NFASC PNKD PHF20 LTO1 PLEKHG6 FABP6 CLMN RPS10-NUDT3 KIFC3 KCNIP4 SEMA6A ST8SIA2 TEAD1 DOCK8 MAPK12 DNASE2 CHRAC1 FAM193A SLC35B2 NADK VSTM4 KIAA0513 KIAA2013 DHCR7 HLX AIRIM UBN2 NCOR2 CXXC5 CNOT6L SLC38A6 MTMR4 KLC1 PRKCI CCDC88C TUBA4B KLHL35 CYP24A1 ARL6IP6 DOK7 ANO2 PDAP1 ITPR1 JARID2 GFRA2 ULK4 EGFR AP1S1 CCL2 ABCC3 NQO2 NFE2L1 CISH CDKN2C IRF8 CPSF3 TMC8 ZFAND2B PPM1H BCAR1 ACO1 APOO NPBWR1 CUBN GULP1 SREBF2 PCSK9 FBXL14 SMC6 TXLNA HMOX2 SCAF11 SUN1 USP9Y IFT81 FGF13 ELP5 FAM124B HOXB1 RPUSD4 HK1 ADAMTS18 MAPRE3 AMOTL2 GBP6 DNASE1L2 TOLLIP IL19 RPTOR BDH1 KLF4 PLB1 RORB SULF1 TRIM27 MAST4 BANP TMCO4 DDB2 KLHDC2 TJAP1 MACROH2A1 DRAM1 ZFPM1 TRAF3 PTK2B ATG5 SPMIP2 EYA2 SERTAD4 ESR1 FHOD1 HGD GADL1 MPPED2 SPINK4 TRAPPC9 WSCD2 ABCC1 NHS DGKG PEBP4 ZDHHC3 SLC22A31 A1CF SLC29A1 GARNL3 AK4 PIM3 TCAP TNRC18 BABAM2 GREB1L PUDP VSIG10 EDN1 STK24 ERBIN SLC26A9 PKP1 BCAT1 PLCB4 HDDC2 MEGF11 CPNE9 PRTG GRHPR ABLIM1 PHRF1 SKIL AGPAT3 CRYM SYNJ2 CHPT1 SLC4A7 MVK MYOZ1 LPIN1 PTPN14 PLEKHH1 TMEM43 AK2 CCDC170 PLCD1 MCF2L2 CCDC150 UQCC5 RCC2 SSBP3 CNOT4 TRIO RBMS3 GPT PDZRN3 SLC4A9 STK25 PRSS16 FLT3 KPNA3 CDKL1 HID1 PEX10 CMIP MYO3B GCLM ECT2L DIDO1 SYT7 TAGLN2 MYORG RGMB SHTN1 KCNMA1 TRAP1 ASCC1 PARL POLR1E DLGAP1 IL6R QTGAL CDC42EP1 LRIG1 ADK HIP1R MAEA STXBP5L MUC20 ZNF644 SSH1 SPATA13 SLC25A5 LITAF SLC9A1 JAML USP54 DENND2B UBE2H ARHGAP45 RHOQ CSGALNACT1 TMCC1 RAP1GAP EFR3B UNC5CL RAD51B C8orf89 PIP5K1B GRIN2B EEF1A1 SMC2 TSPAN15 STIM1 ANO6 FOXP1 ADGRG3 SHC3 CTPS1 PRR14 UCK2 POC1A ETV4 SLC16A12 SMIM20 TRIM56 EXT1 CLIP1 EIPR1 SMARCA4 ZBTB45 POPDC1 TANC1 STK40 BRF1 NR1D2 ZNF521 SLC12A7 DNMT1 C22orf39 BLACAT1 PPAT TRAF7 PTPRN2 MCM10 RBM47 CHD6 NEDD4L KIF3C TAF4 SNX19 ZC3HC1 AHCYL1 DTNBP1 LRP11 CCDC57 SYTL2 TXNL4A DCSTAMP TEK SLC9A8 UGCG MTCL1 PATJ TDP1 SPATA3 TENT5C ADCY2 EXOC4 ARHGAP10 GPR156 RUVBL1 PER2 GJA5 ANKRD11 SEMA3B ZBTB7B ENC1 MEF2D ATP11A CKMT2 REEP1 CRIPTO TNFSF10 ZNRF1 TP63 P4HB TPK1 ZNF74 ZBED5 DFFB PALMD EEIG1 SMAD7 DUSP3 ECHS1 C2CD4A PLPP5 HRH2 CNTNAP2 FABP5 KRT32 KDM4C MTMR7 GALNT7 DUSP8 VGLL4 KATNIP DOCK7 TIMM9 MINDY4 DZIP1 SYN2 PHTF2 SAT1 LCA5L NPAS2 CLEC7A CTRB1 SLC19A3 SERPINB6 JADE2 SND1 SLC26A1 ASPH DAPK3 EEF1A2 DSCAM RETREG3 NUDT19 ANXA11 RASSF5 CREBL2 PTPN2 SLC35B1 PPP1R12B FHDC1 CCL20 CACNA1S SRRM3 SIL1 BCL7C HNRNPF ZNF746 CARD19 XPO6 TMEM229B TLR3 BMI1 CTTN ASCC2 MRPS30 ECHDC1 OGDH RREB1 CARS1 SCARB2 TGFBR2 PDE1C LPGAT1 PPARGC1A B3GAT1 ABRAXAS2 SBSPON DNAH1 ACTN1 C2orf76 POGK MCU RTN4 TF LETM1 CRTC1 AIG1 AMOTL1 STAU2 DSTN SNX25 ITGB3 GREP1 FBXO34 CTBP2 TIMP2 KPNA7 NECTIN1 PAH F11R NEURL1B TPRA1 COL5A1 E2F1 VAPA ELOVL5 NHSL3 BTD SLC60A1 ITGA8 ICA1 LRRC41 SRC PCBP3 IFT80 XKR5 NXPH2 CLSTN2 RNF130 PDE4A LMX1A DOCK4 SCUBE1 SGPL1 ROS1 MYLK BACE2 ADSS1 ADRA2C RPL13A NHERF1 BLOC1S4 CASP6 RNF115 ANXA13 PCDH1 AHCYL2 C14orf180 AOPEP ANK1 MAML3 KCNK1 MAP3K13 NAPB ITGB1 FAM193B TTC7A ELAPOR1 PHLDB2 RANBP3 MDGA1 TEX35 POFUT1 MTSS1 PFKFB2 GSTA2 HMGCS2 CLVS1 NUDT4 NLRC3 PDIA5 SRP9 INSYN2B ZNF282 NDUFAF3 AP3D1 C4BPB TOM1L2 SGSM1 MAN1A2 TOR3A PARD6B SLC44A3 ASL NLK EIF4E3 COPS7B CFAP74 PPFIA1 CARD10 SLC43A2 GGCX NRXN3 LRP8 DAB1 NDUFAF6 PRKCA KAT8 CHD4 TNR EVL CPPED1 TSPAN9 ACLY SH3RF3 ACSL3 FMNL3 SEPTIN14 SH3TC1 FZD4 ARRDC2 AHNAK LGALS3 DNAI3 FANCD2OS FHIP1B TCF25 RFX3 HSPB1 VAT1L DAB2IP DRD1 OOSP1 ANK3 F8 CPEB3 PTPRF PAM16 UBE2O MBNL1 BCL2L11 ITCH TRPM2 SLFN12 MAP7 LAP3 GPRIN3 LFNG DYRK1A SLC1A3 SORBS1 ICA1L TMCC2 MFAP3 SETD3 RAP1GAP2 FSTL4 GATAD2A SNX30 GADD45A GNE ACTL6A SOBP GSTA3 LRRN1 PIK3C2B ABHD14B PPIF RHOC CEP95 NT5M EMP2 ANTXRL IQGAP3 SRGAP2 SHB SLC24A2 DPP9 RPS6KA2 THRB DHX15 ZNF366 GRIA1 IL1A INPP1 ACTN4 TRPM1 NUTF2 IKBKG POU6F1 SPATA9 CDC42EP4 FGF10 MED15 SLC10A6 PIGW PIK3CA P2RX5 WWC1 HRH3 UQCRC1 ADGRF5 HIRIP3 PEAR1 ZFYVE21 TRIB3 ITPK1 TRA2B MDH2 SLC2A9 SERPINB11 CDYL APBB2 DOP1B TGFBR3 GTF3C1 H3-3A RSBN1L LHX9 NR4A2 RACK1 PTGER4 DDX55 FOXN1 MTUS1 LAMA2 LIFR LDB2 ID3 UGT2B7 LENG9 PPP1R37 ZNF469 ETV5 FRY GPD2 USH2A TENT5B BAHCC1 WNK1 AVP SHROOM3 CHST15 GRAMD2B SLC25A10 ERBB2 BAIAP2 CHRNA6 USP19 NFYC STC2 TEX44 KLHL3 PEX7 DEPTOR CIITA GPR101 TTC7B SNRPE GPR160 NHLH2 AKAP1 USP46 KLF13 DISP1 STX2 ZNF740 CEP126 LAMA3 KLC4 GSDMC COBL LCP2 SAMD4B KMT5B SDC4 MSI2 ABTB2 GLYATL2 DIXDC1 TTC9 RFX7 ABLIM2 GOLIM4 RRM2B NFKB1 SGIP1 SMYD2 APIP DOCK10 FMO5 ANO1 ZNF618 SHC4 SCOC SYTL4 TNN LLGL2 HEG1 TXK SPOP PUM3 ZBTB14 ALDH2 YEATS4 FAM180A MPRIP NBEAL2 TNFRSF21 STX16 TPD52L1 PEX1 XRCC3 NCOR1 NPEPL1 ZNF444 DIS3L2 ATF5 USP1 VWC2 NUMA1 GOT2 BCKDK ADRM1 PALM2AKAP2 DHRS3 SPC25 ZFP36L1 UGT2B15 RTN4RL1 PHF19 SH2D6 IL2RA RAB31 RPS29 LRRN4 NID1 AFG1L SLC39A14 RAB23 PIGL KIF1C IRX4 DMRT2 CP CASZ1 PWWP2B CLCN7 SOCS2 RAB11FIP4 ANP32B TRNT1 N4BP2L1 TOM1L1 PLEKHA1 DNAJC5B BCAS1 TBL1XR1 DSG1 MKNK2 CDK18 DNMT3B CDC25C CXCR1 CSRNP1 B4GALT1 PRRC2B MRAS CX3CL1 STK35 ACAD9 SLC20A2 PI4K2B PHC2 RCBTB2 CDC7 TGIF1 MMP15 CEP250 PDE2A SEC61B TNFRSF1A GPC1 CDK2AP1 HCFC1 TOP1 FABP3 EFHD2 CENPU GPD1L LARGE1 MYO5B ZNF821 NUAK2 SEC14L1 TNS4 PRICKLE2 C6orf141 POLDIP3 MAPK1 NXF1 TRAM2 RAP1A JPH1 FAM107B ARF4 CDK5RAP2 ATMIN THSD4 APRT SPIDR HIC2 ADD3 SYNE2 CSRP1 PXMP2 CST5 DGCR8 TEAD4 ZC3H11B AKIRIN2 NUP210 DLD PARP4 SPATS2 SFT2D2 U2AF2 VAC14 IL17RE CWC22 STYXL1 MGST3 C1orf53 STN1 MAP3K9 TTC4 TMEM63A FAM234B NCKAP5 SIRT2 TSPAN1 DNM3 P2RY11 NCAPH LTC4S DGLUCY NIPAL2 RAB11FIP3 ZNF704 RMI1 DBI CTSD SLC1A7 GPD1 RARB ZNF672 FAM20C MCUR1 TMBIM1 TNPO1 PAX7 IMPG1 SCARB1 EPB41L1 OGFOD1 CSF3R PLXNA2 EPHX1 LMOD3 MYL5 KLHL12 TICAM2 IP6K3 PIAS1 WFDC2 AGAP1 RABEPK XXYLT1 SHISAL1 SH3RF1 CDH18 DCAF8 CCDC185 NCR2 OTUD4 CLCN1 IQCJ GTF2IRD1 CHN2 NHLRC2 PDGFA TRIM54 KRT6C COQ8A BEX1 CD99 QRICH2 PTPRO DTWD1 COL22A1 BRINP2 BMP5 SPDL1 IGSF9B UNC13B AHRR SPATA21 ABHD1 RFX1 CNBP MFAP4 BTBD16 ZNF689 RTL6 GDPD5 RGS6 SEPSECS RBPJ TMED3 RALGPS2 ERN1 ATP9A SFMBT2 ALDH9A1 COL4A3 UBXN6 SETBP1 HOMER1 HSPB8 LDLRAD3 ARL13A MFN1 ZNF385A GPR107 NAPG LYPD6B METRN GJB1 ADAMTS12 SPATA12 CLTC CHD9 NKAIN1 PPIL6 BNIPL SLC24A3 ATP8A2 SCARA3 PHACTR2 FRYL SH3PXD2B EMILIN1 GSN CCN6 RXFP1 ANKRD16 ATOH8 BORCS6 CDH26 RBFOX1 NCOA5 INO80 COPS6 C6orf89 TBC1D32 ARHGAP12 CEP120 GNG12 CPA5 CTNNA3 PPP1R13B BMX TBPL2 KCTD3 POLR3A VIPR2 MACF1 PLEKHF1 ZNF3 OSBPL1A TBC1D1 SMYD3 EPHB1 PLEKHG3 UBAC2 FCHO2 PTPRJ ZFR GDPD4 CFAP263 COMMD7 SLC9C2 MTA1 RNGTT CHST3 BRAP BOD1L2 NT5DC2 NUFIP1 OR8B12 TENT5A HPCAL1 TBC1D4 SQSTM1 PRDM4 TDRKH ARK2C DCUN1D1 PODXL2 MYO10 SDK2 TCEA3 PODXL RCAN1 CYP2R1 TMEM116 FAM53B PTPRK TCF7L2 FASTK PIAS4 CACNA1D PDXDC1 INPP5K FCGR2B SLC29A3 SCPEP1 FBXO40 UTP18 AUTS2 MGRN1 NUP205 BDKRB2 SEC23B COL24A1 GPR39 AWAT2 SLC22A23 IFTAP MACROD1 LYN SIM1 FRMPD3 MELK SPOCK2 LSMEM1 RPL39L SYVN1 ALDH1A2 ECHDC3 SORCS2 ROBO2 SQOR SGMS1 RXRG PLPPR1 RAB20 ARL6IP5 OTULIN WWOX PPP2R1B C1GALT1 CTNNAL1 BAG1 KIF21B LRRFIP1 SS18 ZMYND11 PABPN1 TBX4 SLC7A10 CEBPZ CD6 MOB2 TRAPPC10 LTBP2 C9orf72 WDFY2 KLHL42 ASS1 NEDD9 EFHD1 LRRC8B KNDC1 MEF2C GRIK4 MVB12A TRIM16 CCR3 CERS6 FARP1 LPAR3 PRKACB KANK4 RASGEF1A DDA1 NOD1 ATP6V0D1

Column: mmc3.xlsx-persistent_initial-hgnc_id
Caption: scRNA-seq (Figures 1C and 1D; Table S2) and scATAC-seq data (Figures 1E and 1F; **Table S3**)  Table S3. Differentially accessible regions identified from both comparisons
Genes (2181): SH3BP2 MRPL15 MTMR4 FAM180A UGCG NIPAL1 TUBA8 PPARG SEPSECS KLF13 MEGF6 PRICKLE4 TXNL4A RBM24 FGFR2 PCNX2 HSD17B4 GRM1 ARHGAP18 ANKRD16 DNAJC5B MAEA TGIF1 FGL1 SCAF11 SBSPON AIRIM TMEM265 C1orf35 RNF212 RCSD1 CCDC63 RHOC ENC1 SPDL1 IFT80 PTPRF TAS1R3 RAP1GAP2 KLC4 ZFP36L1 NHS MICAL2 CNOT1 EPAS1 C1orf21 OTUD4 GPT DGCR8 ATP6V1C1 C14orf132 TTC9 NODAL ARHGEF16 PHTF2 EPHB1 UCK2 RBFOX3 SH3RF1 EIF4E3 SULT4A1 WBP1L FAM20C RPL39L PKHD1 NUDT4 SDE2 ZBTB20 AXIN2 DTNBP1 HID1 EVL OTULINL MCU HOXB1 CP CDC7 UBE2E2 MN1 ABCA4 TOM1L2 WDTC1 KRTAP10-4 DCTN1 KCNQ5 TNR SRGAP3 UBAC2 PLAAT2 LMX1A CDK18 SGPP1 GRIN2B CEP126 FTH1 GADL1 FAM227A NR2F1 NRDE2 HK1 MADD SMC6 NID1 FRAS1 NFYC ALDH4A1 OTULIN SH3BP4 MSMB LRRC24 TPBG PLXNA4 ROS1 FABP6 MAPK14 MGAT1 NADK FLT3 ATXN7L1 MTMR12 NFASC PCSK5 TSPAN1 POGK MDH2 CDH18 IBA57 PTPRK GTPBP2 HIC2 SERTAD4 ZC3H11B RPS10-NUDT3 IMMT SLC22A6 MAX GSDMC KLHL3 NDRG1 LRRC41 TIMM9 AKIRIN2 PRKD1 EIPR1 TBPL2 DDB2 PARN RNF207 PIK3C2B PRDM4 JAK1 DISP1 ACTN4 RAB11FIP4 GCN1 TNS4 FHIT PREX2 FRY PDCD6 LARP1 TP63 SMOC2 DNM3 ZNF444 CDC42EP4 ARHGEF28 PLXDC1 CHRNA6 CDK12 HRH2 PRKCH PLEKHA7 TNFRSF21 ASTN2 TPK1 PPIF DCAF8 SSBP3 UPF3A TEAD1 SPATA46 SYNE2 SLC41A1 IL17RE LSMEM1 AHRR CPSF4L GUCY1B1 EXOSC2 TXNDC5 ESRRG SPATA12 TNN TMED10 FAM76A TMEM219 SGPL1 CNOT2 ZNF672 CAPN9 MAST4 TTLL8 TENT5B FBXL8 AHCYL1 IRF8 PIP5K1B MEF2C FSTL4 FHL2 KPNA3 SLC26A9 SLC35D4 CHD6 CD59 KCNIP4 RGS6 MOV10L1 DUSP3 DPYSL2 CRTC1 SAMD4B SLC29A3 VOPP1 RAI1 CCDC88C ECHDC1 GRIA1 NUDT19 MCM10 SEPTIN14 SLC35G4 SNX29 APC2 RCC1 NEK6 SLC1A7 PCBP3 PODXL2 LRP8 RBPJ NPSR1 TRIO SH3PXD2B SOCS2 KTN1 HECW2 CTBP2 SPMIP2 SOD3 DAB2IP CDH1 EVX1 QTGAL ACAP2 GADD45A TMEM242 LRCH1 ZFPM1 CLCN1 RNF144B ACLY PRLR SYNJ2 ZBTB7B USP19 LAMA2 RUNX1 NXPH2 ACTB SNX19 GULP1 CTRB1 UGT2B7 PLCE1 RIPOR3 CHKA CD46 TMEM268 WDR59 ECHDC3 PPP2R1B ZNF282 SPINK4 SMIM13 SPATA21 EGLN3 CHD4 GSE1 TRAK1 MMP7 DELE1 FILIP1L KCTD3 ROBO2 NT5M BMX IL12RB2 RASSF7 KCNC1 DAXX LRRC1 FOXP1 ABHD14B AGBL4 DBI DYRK1A CHST15 C4orf46 BSND PPFIA1 IGSF9B BIN3 GAPVD1 ZBBX ARL11 IGSF9 PRKAB2 NXF1 GREB1L CARS1 ZNF407 AKR1C3 MAP3K14 RECQL SFT2D1 XPO6 CARD19 TRAPPC6B EHD1 IL6R BRD1 CWC22 EPHA2 CARS2 IDUA CPPED1 BCAS1 PHC2 ATP12A ZMIZ1 HADHA MPPED2 MAN1C1 LCLAT1 NLRC3 SLC39A14 NUP205 THSD4 DCUN1D3 MVK RAB31 LGR4 TMBIM6 ZNF689 IMPG1 MTCL1 CTDP1 AFF1 PGAM5 AFF3 UTP18 SNRPB PUM3 DMGDH SLC12A7 GREP1 P3H2 UVSSA TRMU BORCS6 ITPR3 PSMD11 C2CD4A GSTA5 PPAT AK2 ANKIB1 CACNA1S RUNX2 LTK RRM2B YEATS4 DTWD1 ST8SIA6 KIAA1671 BCL7C GGT1 FAM107B JMJD1C SHB DERA FLVCR2 PDGFC TMEM43 BACE2 ACYP2 CDK14 FAM161A KIF3C BCL2L13 INPP5J SGMS1 RGS20 TRIM8 GLYATL2 COQ8A GNE ITPK1 CARM1 ADGRB2 C6orf132 PEX7 LAMB1 RUNDC3B CPEB3 C11orf52 LPP FAM193A EFNA3 RXRA HTATIP2 EFHD2 SFMBT2 SLC38A6 MTA3 CNST SKA1 VCAN THRB SLC9A9 CREBL2 ADGRG3 FURIN PNPLA7 ANO6 TBL1XR1 ELL2 VIPR2 ATP2B4 RAB3GAP1 GPR39 LSM6 MRPS10 ACSS1 H4C2 DDR2 MCC SIPA1L3 KLHL35 NUDT2 CAP1 FADS1 SPDEF TMEM272 RMI1 CFAP418 RETREG3 AWAT2 URB1 LRRN4 ORAI2 KPNA7 TBC1D4 INSYN2B SPOCK2 MYO5B BACH1 TANC1 NT5DC2 GCLM MYOF LPAR3 ZNF462 SLFN12 SHC4 KLHDC7A COL28A1 C1GALT1 IDH2 A2ML1 ABLIM3 PCSK6 SPC25 SLC4A7 TNFSF10 MYSM1 EPHB4 CLMN DFFB GRIN3A CCDC80 KLHL12 SEC16B CACNA1G PDIA5 CIITA B4GALT1 TNRC18 POLDIP3 OPCML DHX35 CLDN14 PLCH1 LFNG PSMB7 ST8SIA2 VSTM4 GRIP2 UBE3C ITPR1 AKR1C1 NLGN1 LCOR RCC2 MAP4K4 MCUR1 USP9Y PITPNM2 ESR1 DOCK4 ATG7 SLC22A23 NBPF1 AK5 FMO5 HOMER1 ITGB1 MAML3 FILIP1 GRIN2A SUN1 ZNRF1 FAM171A1 PAQR8 WWC1 PGM2 B3GAT1 AP2B1 TMEM178B PFKFB2 SNX25 ZNF644 LTBP2 EEF1A2 ITGB5 BRINP2 MAPT MYOZ1 TBC1D16 RNFT1 BAG1 EFNB1 GALNT7 BABAM2 JAG1 TBCD PENK RBM47 PIAS4 CAPG KCNK5 AHCTF1 ANKFN1 TPRG1 RAB35 ITGA8 NFKB1 STC2 TEX44 BEX1 MAPRE1 RAB4A PEX1 ZBTB45 NAV2 UQCC1 SLC26A1 DPYD SLC12A3 DAPK3 SYN3 STON2 TSC22D1 CDK2AP1 C1orf105 FNBP4 LLGL2 CRIM1 SLC18B1 TBC1D8 FAM124B PHF19 POLR3A TOR3A BCAR1 ANXA6 PEBP4 TEK INO80 ANKMY2 DOK7 ELAPOR1 HAS2 PHF20 CSRP1 PDGFA METRN C6orf89 PHACTR2 DDA1 CAMTA1 SYT7 TCEA3 ITPRIP ABLIM1 KANK4 DOCK8 CHI3L2 NAV1 TRIM55 ARHGAP17 MRNIP DIXDC1 NME7 MGST3 MACROD1 NRXN3 CEBPZ LDB2 SORT1 SMC2 CUX1 TXK KMT5B LAMA3 ANKRD11 TEKT5 EFNA2 KCNN3 IL1A PRIMA1 EFHC1 MYORG EDN2 CSRNP1 DRD1 TNFSF15 CNBP PTPN2 RGL1 ADK BRAP MAPK1 ECT2L PPP1R12A RASGEF1A GFOD1 RMI2 DUSP7 PLPP5 METTL22 TRIM56 SLC44A3 PRCC TIAM1 TNS1 PDRG1 PDAP1 TTC4 PPIL6 COLGALT2 RBM33 KDM4C JARID2 FGF18 ANXA13 GPAT3 ADH7 RPUSD4 MYO5C HEG1 MBNL1 C1orf53 PRR14 ZDHHC14 ATE1 PPM1H BDKRB2 WIPI2 BCAR3 NEK7 BAHCC1 MAST2 ADCY2 KRABD3 CKAP4 NECTIN1 UCHL1 VSIG10 COL23A1 ABRAXAS2 BRF1 IPMK FOXN3 KATNIP CC2D1A ABTB2 MIS12 ARID1B ITGA3 RTL10 MED15 PKIG DIDO1 CDCP1 C1orf116 ARHGEF17 RAI14 BMP5 ARRDC2 ADAMTS17 HIP1R ICA1 ATG5 PRMT7 CACNA1C ZNF3 CRIPTO CACNG4 SRP9 WFDC2 KCNJ6 ATP11A POU2AF1 ZCCHC24 CIROP DNASE1L2 TET2 SOAT1 VCF2 PHLDB2 CD2BP2 KCNIP1 ZFR SLC35B2 PTGS1 UBE2QL1 ADGRF5 CASP8 MELK PTPRT PTK2B ULK4 COL22A1 BAMBI SMG7 CETP LCA5L GRAMD2B CPSF3 PAX8 RALGAPA1 ARL6IP6 PLEKHF1 CD2AP BRI3 DNAJB12 IGFBP4 DEPTOR U2AF2 YPEL1 MRPS18A ECH1 ABHD1 CASZ1 ANKH HES1 GRB10 TRAF3 UBE2H SORL1 AKNAD1 SDHAF3 STX2 HIRIP3 AUTS2 AHCYL2 DRC4 ZNF592 SLC1A2 ELP5 ATPSCKMT MACF1 GNG12 COL4A3 PLB1 PPP2R5E GPR101 ANO2 AGPAT3 KAZN YTHDC1 PRICKLE2 FHOD1 TMED3 CTPS1 KLF4 LDLRAD3 CACNA1D RPTOR ERN1 ACSF3 PLPPR1 UGT2B10 RBFOX1 ARHGAP6 RAB3A SPECC1 TICAM2 AKR1B15 CHPT1 CLTC NCAPH PEAR1 DLG5 CCN6 GLRX2 GRHL2 RFX3 AKAP1 PIP5K1C PNKD STAU2 DOCK10 RNF130 GOLIM4 NEBL FGF10 RPH3AL SLC20A2 TMEM192 PLEKHM3 IQSEC1 TBX4 CYP3A43 PERP ATF5 SYN2 CORO2A PJA2 LSM4 FCGR2B BEST3 SLC24A3 OBSCN NHSL3 MRPS30 LENG9 TEC CIB4 VTCN1 RNF216 EFNA1 SLCO4A1 SP3 MYH9 USP2 C2orf76 RCAN1 UBE2O HVCN1 SS18 SLC30A1 FAM194C NINL KIAA1217 PARL SEC61B REEP3 DSCAM LARGE1 NUTF2 CENPU SF3B3 CCL2 ITPKB AGTPBP1 KCNIP3 C4BPB NYNRIN CNTN2 STT3B RAP1GAP PCSK9 CPNE3 ILF2 SNRPE PRTG COL5A1 ID3 CDYL NFE2L1 PDLIM5 OOSP1 SRRM3 FABP3 EML1 SH3TC1 PTPRO SMIM14 USP46 CELSR1 FAM178B MDN1 VKORC1L1 GALNT10 KMT2B ASCC1 CPNE9 GPR157 SPIRE2 MYLK DOLPP1 GRIK2 ELN XXYLT1 HMGCS2 HBEGF RGMB MPST DNAI3 CFAP263 OGDH CLVS1 TJAP1 TSPAN9 SLC7A7 TRAF5 LRRN1 PCDH1 PHLDB1 CNOT6L SLC10A6 MINDY4 CBFA2T2 ATP1B3 SPG7 NUMA1 DEPDC1B HMGCR GFRA3 HCFC1 COL13A1 CST5 SNN SPOUT1 PLEKHO1 AKR1A1 CNGA1 CARD10 ZRANB3 HMX1 TRNT1 CCHCR1 XCL1 CPXM2 IPO9 COLGALT1 COL8A1 ADRA2C HUNK RHBDF1 MMP15 COPS6 SCP2 GPRIN3 NQO2 NCR2 CHI3L1 STX16 CYP4F3 CDKL1 RSBN1L DOCK7 CCDC18 SRSF6 KLF9 XKR4 IL2RA C2CD2 WWOX TAF13 GGA2 IRAG2 LDLR MRAP2 P4HTM SIM1 TMEM40 FHDC1 GOT2 RHOQ C20orf203 SULF1 DGLUCY NKAIN1 SPATA9 NUP210 IQCJ-SCHIP1 IRX4 MVB12A INHBA AGO1 GPR160 ST6GAL1 DAPK1 SIL1 TRRAP MVP MAPKAP1 CDH26 PKP4 DCBLD1 PNPLA3 LHPP CKMT2 USP25 GSTA3 CHN2 KCNK3 PLCD1 ACACB CACNA1E EP400 PRIM2 SH2D3C KRT32 PRSS23 KIFC3 TET3 MCF2L SIPA1L2 NOL4L HMOX2 BAIAP2 SLC60A1 CYP2R1 AIFM1 GATAD2A GJB1 HS6ST1 ANAPC1 ANO1 LRRFIP2 PTCD2 PWWP2B TUBA4B PRKCI DDHD1 SKIL VPS35 GTF2IRD1 SPATS2L OLFML2B CRYAB TIMP2 PBX1 SLC45A1 IP6K3 WASF2 SLC38A1 TRPM2 UBXN6 GDPD5 ZNF536 PCNP KLHL42 CXXC5 ATP1B1 OLFM2 KCNB1 TRIM54 XPOT TMEM179 SLC6A3 ABCC1 SERPINA1 ASCL5 ACO1 MT1E GNG7 ATAD3A LHX2 FMNL3 SLC31A2 ZNF746 SLC25A36 CHCHD6 TESK2 LITAF SIRT2 PISD CCL20 DOP1B CDK19 ZNF740 RBPMS TGFBI RANBP3 GNAQ INPP1 ABCC8 WSB2 MAT1A LTBR LRP11 DAPK2 SMAD7 PDE2A ZNF710 SGSM1 SGK2 AVL9 QRICH2 CFDP1 NDST1 APBB2 CPA5 OSBPL2 SLC19A3 DHX15 MUC20 UNC5CL MARCHF3 KALRN SH2D6 EPB41L5 SH3PXD2A MYO10 REEP1 SAMD13 CBX4 CALN1 RTP4 PLEKHA5 KNDC1 ACSL1 NOD1 STXBP5L APOO TEX35 GYG1 XRCC3 LRIG1 SLC29A1 DIO1 LRFN2 KCNMB2 CTTNBP2 SREBF2 DZIP1 TOLLIP ZNF747 HGD STEAP4 NOS2 VAV2 LPL ARL8B PLEKHG1 CHST3 CISD2 DHRS3 EPB41L1 ZSWIM8 ARHGAP29 EHF CMTM4 CDC42BPB SLC22A31 PI4K2B BPNT2 DLD SLC16A12 FCHO2 PTPRJ PODXL SCARB2 IVD FRYL SORCS2 ATG13 USP51 PIM3 SEMA5B NCOA5 SPOP ATP6AP2 NEDD9 ANTXRL USP54 BLOC1S5 MARCHF8 CCDC150 LMOD3 TBC1D22A ZFAND2B PAM16 SRC ZXDC CCDC57 RXRG FAM124A FA2H ADAMTS12 DLEU7 EPS15L1 SND1 MSI2 PAX7 NIPAL2 TMEM63A SLC35E1 MAMLD1 PYGB MTMR7 TMEM116 PTGES GRAMD4 A1CF ESYT3 PAG1 UNC5B SCARA3 UBTD1 RAD23A DNAJC5 DTNA GPRC5C CLN8 MCF2L2 SCUBE1 POC1A ADAP2 OGFOD1 KIAA2013 TMEM108 STK40 NHLH2 TNFRSF1A NPAS2 ARK2C AK4 PPARD CCDC6 SLIT1 CCSER2 NIBAN1 VAPA CCDC185 TAF4 ALDH9A1 STYXL1 RELL1 WSCD2 CASP6 PTPRG ASS1 ETV4 CCDC85C SLC25A5 SQSTM1 SLC47A1 PEX19 ZNRF3 FZD4 RUBCN BANP BCL2L11 TMEM254 CXCR1 TMOD2 TMEM45A STRIP1 EFHD1 BLACAT1 LRRC49 NDUFAF3 CABCOCO1 VAC14 TRAPPC10 WFS1 PSAT1 YPEL2 UNC13B CCNJL N4BP2L1 PLEKHG6 JAKMIP3 BLOC1S4 EEF1AKMT3 LTO1 ASPH CCM2 DNAJB1 PYURF AOC1 ATP8B1 PUDP CDC42EP1 MKLN1 CISH LTBP1 CFAP74 PRKCD TRIM16 ADRM1 ITCH IGF1 MIGA2 ZFAND3 NHLRC2 HTT CDK5RAP2 WDR41 EEF1G COPS7B AHDC1 PIGW RASSF4 TIAM2 BDH1 ALDH3A1 PANX2 SPIDR STK39 KLC1 GFRA2 JADE2 RIN3 SLC41A2 ARF1 TMPRSS6 CTSD RAB3GAP2 RIIAD1 SOBP SLC7A5 SRCIN1 TRAM2 RAPGEF1 LAMP5 CDHR1 SMIM20 HNRNPF GTF3C1 IGSF3 NR4A2 GPR107 ANP32B PREX1 TNIK SHISA5 FLT4 RAB20 TAC1 FASTKD4 LYST SYNE3 ENOX1 TEAD4 ASPSCR1 LIPH TRIB3 SLC20A1 SS18L1 CA10 PTPRN2 LBR RASSF5 PTPRR COL24A1 E2F1 KCNK1 TMCC2 PSMA6 ADSS1 NOS1AP LRRC8B CDH22 GPR37L1 MED26 TH SCRIB CDH5 RFTN1 ANKRA2 STK35 BMP2 PECR APRT ZBED5 PLEKHH1 MPRIP PLCB4 RAB7B RPS29 APIP UQCRC1 CD6 ERBB2 C9orf72 NCOR1 AMOTL2 PIGL FAM167A CPLX3 MAP3K10 DRC11 CTNNAL1 TMEM120B DMRT2 NDUFC2 ABI3 SCPEP1 SEZ6 ZDHHC3 ERMP1 ZNF821 MYL5 TOM1L1 PKP1 LRRN2 GSTA2 DSG1 EPHX1 IMPA2 C6orf141 AHNAK ANXA11 HLF CSMD2 SLC24A2 CNKSR3 STIM2 TBC1D30 ELF2 ACOX2 SMIM19 POPDC1 ONECUT2 TMBIM1 PCGF3 TNRC6A GPD2 ATP9A KIF1C PLCH2 LTC4S WNK1 P2RX5 TF CTNNA3 DHX9 TRAP1 TM4SF4 C5orf63 LGALS3 TMCO4 TSPYL1 TK2 FHIP1B RCAN2 SLC4A9 ARL10 INPP5K F3 PDE10A RAN RUVBL1 ICA1L GUCA2B SSH1 TBC1D13 SLC39A11 CDC27 KCNH5 PDGFB TENT5A SPATS2 PFKP CLEC7A XKR5 MFAP3 AGPAT4 LRRFIP1 PTPN4 SLC49A3 PTP4A1 TBX15 TRABD2B CREBBP RAP1A HS3ST5 CTDSPL DLGAP1 DGKG PARP4 ARMC9 LAP3 MFAP4 PDXDC1 HIVEP3 DST TDP1 CDKAL1 ZNF618 ARHGAP23 RAD51B KLF15 DCSTAMP PLA2G4E ZNF521 RHOU C8orf89 PTP4A3 SLC9A8 WDFY2 SPTB STX5 KLHL22 LPIN1 FBXL14 AMOTL1 PER2 FAIM CRYM SPATA13 LAX1 PRRC2B PSAP EFR3B CEP250 VGLL4 ERI3 P4HB SLC9A1 PPP4R3A TNPO1 FAM110B P4HA2 NUFIP1 TRIM24 CLCN7 SDHAF2 DNMT1 KIAA0513 AP3D1 ZFHX3 C1GALT1C1 MMP10 EYA2 CHDH TPPP CCDC59 MFSD6 EEFSEC TEF MYOM1 FGF13 CWC27 MFN1 GNAI1 PIK3CA MTA1 FHIP2B NPBWR1 CACNB4 MRAS CYB5D1 ZMYND11 BTBD16 NPY5R ARHGEF2 LIPA NXN C14orf180 IFT81 TLR3 USP1 SLC2A9 PEMT TCF7L2 HSPB8 TENT5C LXN EGFR LAPTM4B COMMD7 TRIM27 CAMK2B ANP32A UBE2V2 RAPGEF3 ERGIC1 KCNMA1 MUC4 CDC123 PATJ NUPR1 NR2F6 ECI1 WLS PTPN14 STIM1 STX11 DNASE2B SCARB1 CYTH1 FAM20B STK24 FMOD NEURL1B ARHGAP12 EEIG1 ST3GAL4 MAP3K5 GDAP2 SLC43A3 MDGA1 PLEKHA1 DOCK1 FRMD1 TTC17 TGFBR3 SLC35F3 PITX2 AK9 DHX37 TJP3 SLC1A3 NDUFAF2 CA14 TGFBR2 ADAMTS18 F11R RARB ACTL6A JPH1 SEC23B MBNL2 RABEPK PRKAG2 XPNPEP1 SETD3 MTUS1 RTN4 DENND2B ANKS1B IGFN1 CNOT4 SLC30A7 IL1R1 TPRA1 HLX DAB1 CAMK1D PHRF1 NR1D2 RTL6 PALMD MPP7 PIAS1 IQCM ARHGAP10 TRAF3IP2 NAA40 GNB1L LURAP1L TBC1D32 MTUS2 RFX1 CLIP1 SDC1 TTC7A SH3BP5L CIT HIP1 MYO18A RPL13A TPD52L1 CYP24A1 FARP1 RDH16 FAM53B SHH UGT2B15 RBMS3 TCAP SH3RF3 SAP18 VPS53 TAGLN2 HHAT NLK MAN1A2 NHERF1 KLHL20 OPTN SYPL1 ALG3 MAP3K9 EMP2 CLSTN2 RPS6KA2 GRIK4 SULT2B1 SLC39A8 GBP6 CILK1 WWP2 PLEKHA6 PPARGC1A RCBTB2 FAT3 ZNF92 NCALD CERS6 ABLIM2 STRBP NBEAL2 TBC1D2B SIPA1L1 TGM2 TOP2B MAP3K13 SPRR4 TPD52L2 ZNF366 POU6F1 EXOC3L4 GARNL3 IFTAP JDP2 RUNDC1 PKD1 ATP6V0D1 SCUBE3 ECE1 ERBIN SMYD2 ATMIN DSCAML1 BMI1 SMIM1 ZFAND4 KLHDC8A RNF185 MOGAT1 P2RY11 MOB2 NAT8 KIAA1958 EXOC3L2 TNFAIP2 PPP1R13B ZC3H3 MCCC2 CECR2 IL20 CD160 GDPD4 SLC8A3 KBTBD4 NOL10 IQCJ MRPS27 TRIOBP TMCC1 SERINC5 MKNK2 ACAD10 GPC1 KIF21B SCOC RXFP1 USH2A SETBP1 AK7 S100Z TTC7B TCF25 F8 CYB5A CTTN NUAK2 MRPL48 VAT1L L2HGDH POFUT1 ZNF74 VWC2 ZNF385A SYTL4 IDE MIDEAS CDR2 FAM234B ARHGEF38 EEF1A1 ZNRF2 ETV5 UPB1 ALDH2 ANK1 MAPK8IP3 NAPB UBN2 SERPINB6 MYADML2 LPGAT1 DCLK1 PLAA KIF26B CNOT11 LGR6 ARF4 PARD6B AOPEP MGRN1 RFX7 DYNC1I1 ALDH1L1 HSPG2 MYO3B C16orf89 ZNF469 THBS2 NCKAP5 KLHDC2 ASIC2 CD99 TBC1D1 STOML1 FABP5 THRAP3 ARHGAP22 RBM20 TRIM67 TOP1 LRRC20 ASL RAB11FIP3 PTGER4 SDC4 BCAT1 OSBPL1A RGS3 ADARB1 SMARCE1 UBE2D2 HINT3 ACAD9 ACTN1 IER5 HSPB1 NECTIN3 TMC8 GPT2 TMEM229B PXMP2 NIBAN2 TTC13 EPPK1 TLN2 SLC35B1 GPD1L HPCAL1 IQGAP3 SLC25A10 SURF4 GPR156 FLNB VPS13B LRRC45 RTN4RL1 CENPF DCDC1 ZBTB14 DHCR7 AP1S1 TSPAN15 RLIG1 TRA2B SETD2 DMBX1 CMIP SHROOM3 DPT SERPINB11 TRAF7 PRKCA SAT1 GGCX SLC7A2 SDCCAG8 PRKCE MEIS1 GFUS PDE1C ENTPD2 TDRKH SEC14L1 SHISAL1 ZNF692 GLP1R CALML5 TRPM1 NCKAP1 LHX6 PMPCB NFIX SEMA3B MYBPC1 PFN1 AIG1 SAMD4A GPD1 MAP7 DDX55 DIS3L2 SEMA4D OR8B12 BCL2L1 PTGR1 RFC2 CSGALNACT1 GSN PAH MEF2D CCR3 CNTNAP2 CX3CL1 B3GNT5 SORBS1 UGT1A7 C4BPA LYN POLR1E SPATA3 PITPNC1 SH3GL1 CEP95 ELF3 NDFIP1 ADGRV1 ZFYVE21 APOBEC3B FBXL17 FASTK MYC LACTB2 PAPPA2 CHD9 CCDC170 LCP2 EMILIN1 RNF115 PPP1R12B PRRC1 CEP120 RSPO3 CHRAC1 FOXN1 ANK3 PLXNA2 DACH2 PRSS16 SDK2 DRAM1 FBXO40 CUBN ARL6IP5 CD28 ADD3 SEPTIN9 FOXO3 ITGB3 ENAH EPOP IL19 SLC7A8 PDE4A CDKN2C NTPCR UNC79 HERPUD1 EXT1 HDDC2 SELE CLN5 LYPD6B AVP HRH3 LIFR SPTLC1 KIAA0930 PNPLA8 PRKACB PRKN PAQR4 USP34 DUSP8 CXCR5 FBXW4 IL4R PABPN1 MEGF11 LETM1 SLC9C2 TPM3 H3-3A SFT2D2 PIP4K2A FASN NEDD4L CD9 SNX31 AGAP1 RYK ABCC3 UTP25 ARHGAP45 PDE4D ATP8A2 PADI1 RALY DPP9 SNX18 NHLRC4 TMED4 MAPK12 ALDH1A2 PLEKHH3 SLC22A7 SGO2 PHF21A PSEN2 GRK5 NAPG SRGAP2 DNAH1 DNASE2 KAT8 TPD52 MARK1 IRAK2 DCP2 UBN1 PPP1R37 SMYD3 INTS7 C10orf90 TXLNA SIK2 TENM4 AFG1L SH3TC2 UQCC5 LAMC3 SLC7A10 ARL13A C22orf39 SLC7A6OS RORB ACSL3 DCUN1D1 ARMH1 RACK1 RASGEF1B HK2 PADI4 SYVN1 STK25 LHX9 PPP1R3C HAUS7 AK8 CCDC148 DNMT3B SARM1 NPAS3 COBL GRHPR ROPN1L JAML MERTK DSTN SHC3 UTRN IFNAR1 CDC25C ECHS1 RAB23 QSOX1 FBXO34 SYTL2 PLEKHG3 RREB1 EVA1A MAPKAPK2 PTPN11 TRAPPC9 ELOVL5 NIPSNAP2 FRMPD3 PRKAR2A CDC25A BNIPL RALGPS2 CSF3R CDK9 PDE8B SHTN1 ATOH8 BTD ZNF704 EDN1 ROBO1 SGIP1 BCKDK ST3GAL1 INMT HSP90AA1 VAV3 MAPK6 ZNF423 MTSS1 PEX10 ASCC2 ZC2HC1C FANCD2OS EXOC4 DHTKD1 RIN2 SQOR ROPN1 IKBKG SMARCA4 RNGTT EDARADD MAPRE3 STN1 INPP5A SEMA6A GRHL1 NSUN3 ATG16L1 TMEM51 BOD1L2 PDZRN3 NECTIN4 ABCB9 PIK3CB MACROH2A1 PYCR2 ZC3HC1 FAM193B NDUFAF6 TRIM14 PPP1R9B NPEPL1 NCOR2 TFEB SLC43A2 KRT6C GJA5 PALM2AKAP2 SNX30
